Paper: PMC5328393
Gene lists read by software from the paper's tables and supplementary files (Rummagene). Names were converted to human gene symbols, whatever the organism studied; row order is not kept.

Column: pone.0172707.s002.docx-0-Gene
Caption: McGill University and Genome Quebec Innovation Centre sequencing service. PCR primers are listed in **S2 Table**  List of primers.(DOCX)  Click here for additional data file
Genes (5): GSDMA, GSDMB, IKZF3, ZPBP2, ORMDL3
